Paper: PMC4159740
Source: Rummagene, which extracts columns of genes from supplementary tables. Genes are given as human symbols even where the study used another organism, and not in the table's order.

Column: v1.xml-Table_3-Locus
Genes (9): ANKRD16, ZNF365, ESR1, CCDC88C, NTN4, TOX3, MRTFA, FGFR2, PTHLH
